Paper: PMC4366076
Gene lists read by software from the paper's tables and supplementary files (Rummagene). Names were converted to human gene symbols, whatever the organism studied; row order is not kept.

Column: pone.0122325.s007.doc-0-Gene_Name
Caption: of the three phenotypes. A detailed description of the discovered genes is listed in **S1 Table**  Results of the GBST.Description of all significant genes (FDR < 5%) resulting from the gene-based score test (GBST) according to the Ensembl database.(DOC)  Click here for additional data file
Genes (62): UEVLD WWC1 ANKDD1A HSD11B1 UGT2B15 SEMA3A LRIF1 CD53 PEX5 RPS6 WFDC2 THOP1 STRIP1 ENAH SFTPD KAT6A KRTAP4-12 SLC6A3 AHCYL1 HS3ST3A1 GABRA1 HIP1 LPCAT1 EGR4 SNAI2 HACD3 WFDC10B DRAM2 ADCYAP1R1 SRSF4 ABCC5 ZNF551 DNAJC30 STX1A PPIP5K2 MSN PRSS53 FSTL5 AQP9 HRH1 GIN1 ZAP70 BUD23 CEP72 SSBP2 ZNF554 NDUFC2 PCNT MAP6D1 NAPRT ZNF268 SAP30BP MED19 VKORC1 WFDC11 NOVA2 PLAT ACTR1B STK10 OSBP2 SLC9A3 WFDC13
